Paper: PMC9593711
Source: Rummagene, which extracts columns of genes from supplementary tables. Genes are given as human symbols even where the study used another organism, and not in the table's order.

Column: main.nxml--Associated_Gene
Caption: of age-related dysfunction. Although by no means comprehensive, 10 literature connections are provided in **Table 3**  10 examples are provided where the manipulation of a gene associated with a common CpG induces an in vivo effect relevant to age-related diseaseCBX7ELOVL2GREM1LGALS1SCGNSNX8TNFSF13BVGFVPS18WNT3A
Genes (10): VGF CBX7 ELOVL2 VPS18 WNT3A SCGN TNFSF13B GREM1 SNX8 LGALS1

Column: mmc2.xlsx-Table_S1-Unnamed_2
Caption: Data S1. Tables S1–S7
Genes (177): LYPD5 FAM50B NDUFA3 KRT20 SLC36A2 SPATA18 CEP41 KCTD18 KLHL35 CHST3 NPR3 GLO1 SLC28A2 ELP6 PPP1R12C PGLYRP2 CCL27 PLK2 ST3GAL4 CAPZB SLC22A13 ACAP2 EVA1C TLCD4 CATSPERG RXRA BIK NDUFS5 CDH1 TOM1L1 ZNF287 GRWD1 DEFB127 PRKG2 CA3 USP10 PPP1R16B GPR15LG CCDC117 DCHS1 PLD6 ITGA2B TRIP10 CCNF KLF14 VPS18 MGP OR5V1 GABRA4 NT5DC3 SDC2 CCDC185 EIF3M HOXB4 CCDC88B FZD9 PRKAA2 TMEM263 TCF15 NTSR2 C8G BCO1 C6orf15 CCL7 ADHFE1 NHLRC1 NCAN PRRC1 SNX9 KLK13 HCRTR1 CEMIP PUM3 TANGO2 PIPOX RIPPLY3 TBC1D23 BBS5 JPH3 CBX7 MPI MRPL38 YPEL1 CLOCK MLLT6 TUBB2B PPP1R35 RAPGEF1 ARSG NINL PPP1R14A CHAF1B ZBTB16 GALR1 ZNF177 FEM1C PTGER2 PAWR PATE1 PDE4C XIRP1 E2F2 KHDRBS2 MIB1 ZNF551 SNX8 HRC BIRC2 LHCGR RASSF4 SSRP1 ANXA9 COLEC10 CXADR QNG1 CRAMP1 NEU2 LGI3 ARL10 CD274 CELF6 SFRP1 PLK1 CENPF ESYT3 LOXL2 HOXB8 DIRAS3 IPO8 TNFRSF13C NDST3 CCDC198 MAP3K5 COL8A2 NAXE ALOX12 PDK4 ZBTB5 TBATA CASKIN2 HMG20B PRDM12 DDAH2 VGF ZNF70 SOAT1 FOXE3 TRMT9B FAM241B PTH2 PRPF8 MYOZ1 AIG1 LAG3 CEBPD CYP2E1 LZTFL1 SCAP MN1 TIMM17A MCAM TNP1 ACY1 PDZD9 CFAP20 SELP DGKI RPS6KL1 KLF2 EPHX2 DAW1 TEKTL1 BNC1 GPR25 FGF18 CSPG5 KRT33B

Column: mmc2.xlsx-Table_S1-Unnamed_14
Caption: Data S1. Tables S1–S7
Genes (165): SNX29 CLPTM1L WDR64 MYO10 CHMP4C TBX15 PNMT MPPED1 RANBP17 ADAMTS6 TBR1 PDCD1LG2 CCNI2 GPR15LG VPS18 EPHA10 KAT2B GPR142 GREM1 ISL2 IRS1 HPCAL4 NAV3 BAIAP3 SLC35D4 SOAT1 TNFSF10 RGCC RORC DCP2 PRRT1 RPA2 FBXL16 MRTO4 ARMC2 SCN11A GDNF UNKL EVA1C SLC25A29 TNP1 ZBTB18 CSPG5 PDE4C VGF GLI3 BSN KLF2 MGP BCL2 PIPOX CLOCK BOC PPP1R16B DAGLA GPR12 NRIP3 SLC7A5 NHLRC1 FIGN SNX8 CELF6 PTGER2 RHOJ TRIM15 RUNX3 CD274 SCAP SELP SST UBA7 TNF CYP2W1 ZMYND19 EVC FAM50B HLA-DOB EHBP1L1 CDK14 RGS20 ELOVL2 MEIS1 PARP4 SPMIP3 FKBP14 ZIK1 ITGA2B PLK1 CD248 AKR1C3 LAG3 ARIH1 TFAP2E KCNS1 ARID5A STING1 ZNF783 HOXC10 FAM81A TRIM59 SH3PXD2A STXBP5L ZBTB38 RXFP3 H2BC11 CUEDC1 CHST3 OTUD7A CHD9 SYCE2 DDX60L ARHGAP22 SPATS1 PRMT8 LSP1 HDAC4 SBF1 RTP4 FZD9 FFAR1 MKLN1 ZNF518B ZC3H12D EPN3 CCDC102B TRIM47 TEAD1 SORCS2 RSAD2 GFOD1 ATP4A BMI1 ADGRB2 MAST3 ADRB1 TBATA ARHGEF10 USB1 TUBB2B ARSG WNT3A CBX7 SEC14L2 GPR25 PTPN6 PENK BCO1 FPR1 CCDC88C ACY1 SEMA6B GPR62 CHST11 PDK4 SLC36A2 APOL6 F5 CALB1 SLC7A11 HOXA9 DLX5 KLF14 NPDC1 ZNF549 IPO8

Column: mmc2.xlsx-Table_S1-Unnamed_18
Caption: Data S1. Tables S1–S7
Genes (256): RBM4 PRR7 DAND5 MIB1 GPR12 FGF19 CELF6 ZNF649 SLC34A2 VPS18 GGT7 SLC25A34 FPR1 ITGA5 MATN3 SULT1C4 MGMT TYK2 TSPEAR CYP2J2 NPDC1 LHB PRR18 USE1 USP10 HOXC10 TMOD3 ARL14EP COPS7B PLCB2 NCKAP1L GREM1 MKRN3 VGF RXYLT1 TRAF1 KPNA4 CYP4F2 SLC44A1 C1orf87 PSMC6 TP53AIP1 CAT MC2R MAP2K3 PES1 ATP13A4 SOSTDC1 RHOJ MAPK8IP2 UBE2T SLC30A8 TRIM62 BCO1 PCDHB14 ABHD4 BPIFB6 PMCH CALB1 HDAC4 PNMT CRTAP ADA2 MMP3 NRXN3 CRABP1 SLC6A13 POP7 ADAMTSL5 PHACTR3 REV3L KANK2 PDCD1LG2 KMT2A CFAP299 DGKZ WNT8B STC1 SLC27A3 RND2 KIAA0513 POLG2 CHRNA10 CFAP70 FOXK2 PIWIL1 E2F4 AMPD3 CENPH TLR6 LMBR1 NHLRC1 CS ZFPM1 LRRC34 GLO1 CD274 ACTG2 RIF1 KLF14 GPR157 SEPTIN1 CEP41 PMP2 IPO8 EZH1 GALNT14 MYL2 CIMIP1 RCOR1 ACTL8 TBC1D23 GJD2 MYF6 EHD3 BRF1 RGS20 MANF TDRD7 GFOD1 BSN UCP1 C8A HEMK1 ZNF385D CXADR CREB3L3 ADIRF CABP1 GCC1 KCNAB3 ALOX5 IFRD1 SEMA6B MAP3K10 CRABP2 TBC1D10C UBE4A TMCO6 SLFN12 ARHGAP33 KLF2 CST6 COX6A2 BNIP3 WFDC12 TGM4 SEL1L TLR9 NUP42 H2BC11 TEKT3 NR1H4 INIP PLCE1 ANPEP CYTL1 NMNAT2 SLC7A11 DHCR24 HTR1D CILP2 WNT4 GLP2R PPP2R3A EDEM1 SF3B2 RBBP9 CHAF1B SMPD3 SNF8 FBXO6 UNC5D F5 MAGEL2 CRTAM AKNA NOS1 ZFP37 C11orf24 EMX1 ST8SIA2 HAS3 KLHL40 TALDO1 MSRB2 TMEM128 DSEL SDCBP2 DLX5 SNX4 AIM2 GPR161 LLPH ADISSP NPL DPEP2 ALOX5AP EPHB1 CEMIP SUPV3L1 UBE2F AKR1B10 CACNG4 FYCO1 CHCHD5 ACVR2A GDF2 KIF11 CTSF RXFP3 MCEMP1 MMP17 SCUBE1 TRIM40 SLC25A33 AKR7A3 BAMBI RWDD2B ZPR1 SLC19A3 THSD4 PLEKHG5 ZNF154 RHOD MARK4 RASSF4 AMDHD1 NGFR COL7A1 PIPOX CYC1 ELMO3 RSPO2 PDE4C RIPPLY3 C11orf65 IVL KLK13 SCAP SIK1 LMOD1 ALDH1A3 CBX7 NOL4L SLC10A2 SELP GAS1 NFIX TAS2R9 PGBD5 SSRP1 TNS4 DHODH SENP5 CDH9

Column: mmc2.xlsx-Table_S1-Unnamed_26
Caption: Data S1. Tables S1–S7
Genes (6): ELOVL2 FHL2 CCDC102B COL1A1 ASPA PDE4C

Column: mmc2.xlsx-Table_S2-Unnamed_4; mmc2.xlsx-Table_S5-Unnamed_3; mmc2.xlsx-Table_S7-Unnamed_2
Caption: Data S1. Tables S1–S7
Genes (69): PTGER2 TBATA MGP FPR1 TBC1D23 PPP1R16B SSRP1 ADRB1 ITGA2B HOXC10 CBX7 SOAT1 MIB1 GFOD1 GPR15LG RANBP17 PIPOX VGF CCDC102B CD274 KLF2 RGS20 RPA2 H2BC11 CLOCK TNP1 BCO1 FAM50B PDE4C CSPG5 BSN SNX8 EVA1C RASSF4 SCAP CEMIP F5 KLF14 ELOVL2 CEP41 TUBB2B SEMA6B CALB1 GREM1 DLX5 PDCD1LG2 UBA7 FZD9 SLC36A2 CHST3 GLO1 WNT3A GPR12 GPR25 RXFP3 NHLRC1 IPO8 KLK13 RIPPLY3 RHOJ VPS18 SELP PNMT LAG3 SLC7A11 CELF6 CHAF1B ACY1 NPDC1

Column: mmc2.xlsx-Table_S2-Unnamed_6; mmc2.xlsx-Table_S7-Unnamed_3
Caption: Data S1. Tables S1–S7
Genes (114): SCGN SEMA6B H2BC11 HSD3B7 SFMBT1 NEUROD6 PDCD1LG2 UBA7 CHST3 MBNL1 ITGA2B CCDC102B MIB1 SOAT1 HOXC10 MKLN1 PTGER3 PDZD9 RHBDD1 RANBP17 KLF2 TEX264 NHLRC1 RHOJ ASPA ACY1 NPDC1 SELP PIPOX DLX5 GPR15LG CELF6 EDARADD SPAG6 FAM3C PDE4C LAG3 IPO8 KCNC4 CMTM4 CD274 CAMKK1 SSRP1 DELE1 PALS2 NHERF2 SLC14A1 VGF CALB1 PDCD6IP SEPTIN3 GREM1 PPP1R16B BCO1 MSC CLOCK GFOD1 SNX8 TUBB2B FPR1 TBC1D23 ELOVL2 ADRB1 RASSF4 KCNC2 CSPG5 TBX5 TNFSF13B RASL10A NAGA RPA2 CIB2 MGP VPS18 ERG CEP41 RIPPLY3 RGS20 GLO1 CBX7 IFI27 CACFD1 BSN TBATA SCAP KLK13 ABCA3 TNP1 EVA1C GPR25 SLC36A2 FXN CEMIP LDHD SLC7A11 PTGER2 FZD9 RXFP3 GJD4 P2RX6 TXNDC15 KLF14 GPR12 WNT3A RPL31 FAM50B TMEM121B F5 LGALS1 GRIA2 CHAF1B PNMT DOCK9 GALC

Column: mmc2.xlsx-Table_S3-Unnamed_1
Caption: Data S1. Tables S1–S7
Genes (122): IPO8 SCAP CLOCK KCNC4 BCO1 TEX264 KLF14 GPR25 HOXC10 ABCA3 CALB1 LDHD ITGA2B TBC1D23 C11orf68 RASSF4 CACFD1 DRAP1 GJD4 CBX7 FAM3C SNX8 PDZD9 P2RX6 UBA7 DELE1 PDE4C NPDC1 PPP1R16B SFMBT1 AUP1 RIPPLY3 GPR15LG KCNC2 FPR1 EVA1C VGF ABHD14A MSC BSN CD274 PTGER3 RXFP3 WNT3A CSPG5 TBATA SLC14A1 FZD9 CAMKK1 H2BC11 GRIA2 MIB1 CELF6 LGALS1 FAM50B MKLN1 EDARADD RPA2 GFOD1 KLF2 CIB2 C11orf21 RHOJ TXNDC15 PDCD6IP GPR12 GALC SCGN TNP1 HSD3B7 SEMA6B DOCK9 KLK13 NHLRC1 RASL10A CHST3 RHBDD1 TBX5 RGS20 CEP41 NHERF2 PDCD1LG2 LAG3 NEUROD6 GREM1 SOAT1 IFI27 ELOVL2 PIPOX TMEM121B HTRA2 TNFSF13B ERG TUBB2B NAGA PTGER2 PNMT ACY1 MGP CMTM4 SLC36A2 RANBP17 SSRP1 MBNL1 ADRB1 CCDC102B F5 CEMIP SELP SPAG6 DLX5 SEPTIN3 FXN VPS18 NEFM ASPA ABHD14B RPL31 CHAF1B TSPAN32 SLC7A11 GLO1

Column: mmc2.xlsx-Table_S5-Unnamed_8
Caption: Data S1. Tables S1–S7
Genes (133): NCLN HLA-B FMO4 CCDC33 SORCS2 LAG3 ZNF526 ABCC8 NEUROD2 IFT140 PCGF3 DAB2IP PTCD1 DENND5B COL23A1 IGF2R GABRR1 PFKP FBN1 TNXB POLR1A DCDC2 SLC22A15 NEK4 ACACB TGM4 CIMIP2C CBARP TENT4A MAP1LC3B2 DNER CHRNA2 FOXE3 DHDH OTULINL ABHD6 RAB20 SLC43A2 CCDC69 SLC5A5 TWIST2 WLS RXRA LHFPL4 SLC25A2 PRKCE CHST2 DRAXIN ANO7 GRAMD4 ZNRF3 INTS1 COL27A1 PNMT ABHD4 ADAM11 CX3CL1 PRDM6 ATP10A HLA-C LRRC47 SLFN5 FGFBP2 MYOM2 CST5 PDK2 DLGAP2 PCNX2 PRRT1 C4orf50 MAGI2 CACNG4 PANX3 LRP1B PBX1 MRAP2 ZNF511 DGKZ CARD14 EPN3 WNT2B GFPT2 CNTNAP5 PLEKHF1 PSTPIP1 MYLK3 TOPAZ1 KIF21A GPRIN2 CD300LB ZNF311 ART4 LRP1 PAGR1 SPNS2 PPM1F UBTD2 TEKTL1 TMEM181 IRX1 SNPH PRDM13 HLA-DMB LOC728743 DNAJB6 CHD5 MYT1 FAM120B RALGPS2 ALDH3B1 ZBED8 RNF213 KCNK18 BATF CORO2B DPP9 PDGFRB ENPP5 PRPF19 GPR26 QTGAL SKI CPLX1 NOD2 MBD3 ADGRA1 BNIP2 KIF7 EHD2 WDR88 DPYSL5 TRIM11 GGTLC1

Column: mmc2.xlsx-Table_S6-Unnamed_1
Caption: Data S1. Tables S1–S7
Genes (256): MECR PAM FBXO44 TMTC4 ABR DNLZ PCDHGB1 ABCC8 MANBAL EPN3 INSC RPL31 KIF21A QTGAL RAB20 ZNF511 PTPRN2 BATF RHBDF2 NFATC1 SMAD6 ZNF311 ENPP5 PFKP CARD9 PRKCZ CRACR2A NEK8 DNMT3L KCNQ4 FBN1 NOS1AP WDR88 SPNS2 HLA-B PACS2 KIF7 DOCK6 CNGA3 C4orf50 FBXL6 TLCD1 CNTFR IL6R NEUROD2 SNPH IGF2R ABHD6 INPP1 PCDHGA12 CARD14 TRIAP1 NRCAM FKBP5 PCDHGA6 ODAD1 DNER ATP10A INTS1 PPM1F GABRR1 GPRIN2 LRP1B SKI DGKZ GGTLC1 DHDH KLHDC9 NTM C2 CHRNA2 PDGFRB MAPT DENND5B CACNG4 PCDHGA8 COQ4 PCDHGB3 PCNX2 PCDHGA3 CCDC33 PCDHGB6 WLS PRRT1 CD300LB PEMT ACACB SORCS2 CCDC69 RALGPS2 PAGR1 ADAM11 SLC5A5 MYT1 LAG3 TRUB2 CACNA1C TMEM181 DRAXIN BUB3 SNRPN BABAM2 MAGI2 BCAM BLNK PCDHGA9 ADAMTS2 IFT140 ZNRF3 THEMIS2 MYLK3 CNTNAP5 PLEKHF1 CIMIP2C SLC25A2 MYOM2 ACOT7 LLGL2 BNIP2 FBXO2 FOXE3 ANO7 APOA2 SLFN5 ABHD4 SLC52A2 PCDHGB5 OXTR ACTR3B PCDHGA4 FGFBP2 HLA-DMB ARL2 PCDHGA7 SLC43A2 PSTPIP1 RXRA TAF7L HPS1 MAP1LC3B2 PBX1 PPFIA1 PTCD1 GSDMD DPM1 TWIST2 DTYMK GATC HLA-C GPR26 ADGRA1 ATXN7L1 COL23A1 CHFR LRRC47 DNM2 SLC22A15 CX3CL1 FMO4 IRX2 PRKCE HELZ2 MBD3 ZNF526 PCGF3 PYCARD POLR1A NEK4 TGM4 MRAP2 DPYSL5 NPFFR2 FBXW12 DAO KCNK18 TEKTL1 DCDC2 LHFPL4 TRIM11 CBARP GFPT2 OTULINL ANXA11 PCDHGA2 PCDHGB2 EPB41 UBTD2 GRAMD4 PCDHGA10 SLC27A6 DCTN1 NRN1L COL27A1 CORO2B LRP1 ZBED8 AGO2 STPG4 DNAJB6 CHST2 EHD2 L3MBTL1 TOPAZ1 ATAD3A INCENP PCDHGB7 TENT4A EXOC7 IRX1 NCOR2 MOCS3 AMPD2 RNF216 PNMT RNF213 PCDHGB4 DPP9 PPARD RPS29 CST5 DAB2IP CASZ1 ARHGEF10L DLGAP2 ALDH3B1 PRDM6 NKAPL NOD2 LOC728743 SPRED3 CPLX1 TNXB NAV2 GRB2 ZFYVE1 NCLN ARHGAP27 CHID1 PCDHGA1 FAM120B EDC4 WNT2B PRDM13 FHIT CHD5 PCDHGA11 XKR4 GGN PRPF19 SYNPO PANX3 NEK3 PDK2 PCDHGA5 ART4 AGPAT3
